Paper: PMC4212112
Source: Rummagene, which extracts columns of genes from supplementary tables. Genes are given as human symbols even where the study used another organism, and not in the table's order.

Column: brb30004-0812-sd1.docx-1-DRD3
Caption: Table S1. Single-nucleotide polymorphism (SNP) characteristics and associations with delay discounting (DD)
Genes (16): ANKK1, COMT, DBH, DDC, DRD1, DRD2, DRD3, DRD4, DRD5, MAOA, MAOB, NCAM1, SLC18A2, SLC6A3, TH, TTC12

Column: brb30004-0812.nxml--DD_log
Genes (8): ANKK1, COMT, DBH, DDC, DRD3, DRD4, SLC18A2, SLC6A3
